Gene lists read by software from the paper's tables and supplementary files (Rummagene). Names were converted to human gene symbols, whatever the organism studied; row order is not kept.

Genes (60): ADA AIRE ATM C1QA C3 C6 C8A C8B C8G CARD11 CD27 CD3G CFHR4 CFHR5 CFI CIITA CORO1A CTSC CYBA DCLRE1C DKC1 DNMT3B DOCK8 FOXN1 FPR1 GATA2 GFI1 IKBKB ISG15 ITGB2 KRAS MASP1 MASP2 MCM4 MEFV MTHFD1 NCF2 NCF4 NFKB2 ORAI1 PLCG2 PMS2 PRF1 PRKCD RAC2 RAG1 RFX5 RTEL1 SERPING1 SLC29A3 SP110 SPINK5 STXBP2 TAP2 TCF3 TCN2 TNFRSF13B TTC7A UNC13D WIPF1
Column: Table_1.docx-0-Mutation_gene
Caption: Patient samples were subjected to targeted gene panel sequencing to determine genetic alterations ( **Supplementary Table 1**)  Click here for additional data file

Paper: PMC7917045
